Paper: PMC8334364
Source: Rummagene, which extracts columns of genes from supplementary tables. Genes are given as human symbols even where the study used another organism, and not in the table's order.

Column: fphys-12-694411.nxml--Gene_s
Genes (5): MMP3, TNC, IL1B, COL5A1, FOXP3
